Paper: PMC6402931
Gene lists read by software from the paper's tables and supplementary files (Rummagene). Names were converted to human gene symbols, whatever the organism studied; row order is not kept.

Column: tpmd180829.nxml--G_grading_scale
Caption: kindly provided by Dr. Govert Van Dam, Leiden University Medical Center, Leiden, the Netherlands. **Table 1**  Relationship between the G grading scale and the standard scale of semi-quantifying the band density of the POC-CCA assayG1G2G3G4G5G6G7G8G9G10
Genes (6): BAG6 C6orf47 CLIC1 GPANK1 MSH5 PRB3
